Source: Rummagene, which extracts columns of genes from supplementary tables. Genes are given as human symbols even where the study used another organism, and not in the table's order.

Genes (5): GRN MAPT TARDBP TBK1 SOD1
Column: v1.xml-TABLE_3-Gene

Paper: PMC13575979
